Gene lists read by software from the paper's tables and supplementary files (Rummagene). Names were converted to human gene symbols, whatever the organism studied; row order is not kept.

Genes (998): ABCC2 ABCC4 ABCF1 ABCG2 ABI3BP ABL1 ACADM ACE ACKR3 ACP1 ACTA2 ACTB ACTC1 ADA ADAM17 ADAR ADIPOQ ADM AFM AGER AGR2 AGT AGTR1 AHR AHRR AHSG AIF1 AKAP13 AKR1B1 AKR1C1 AKR1C2 AKR1C3 ALB ALDH2 ALG6 ALOX15 ALOX5 ALPP ALYREF AMH AMHR2 ANG ANPEP ANXA1 ANXA2 ANXA4 AOAH AOX1 APEX1 APOA2 APOBEC3A APOBEC3B APOE APP APPL1 AQP9 ARAF ARID1A ARL6 ARNT ATF6 ATP1A1 ATP1A2 ATP2B2 ATP5F1A ATP5F1C ATP6V1G2 AXIN1 AXL AZIN2 B2M BAD BAK1 BCAR3 BCL2 BCL2L1 BCL6 BCLAF1 BECN1 BGN BIRC2 BIRC5 BLMH BMP6 BMPR1B BOK BOLL BRAF BRCA1 BRCA2 BSG BUB3 C3 C4B C5 C9 CAD CALB2 CALCA CALD1 CAPN5 CASP1 CASP9 CAT CAV3 CBX3 CCDC22 CCDC28B CCDC80 CCK CCL11 CCL19 CCL2 CCL21 CCL25 CCL3 CCL5 CCN1 CCN2 CCNA2 CCNB1 CCR2 CCR5 CCR7 CCR8 CCR9 CD163 CD1A CD200 CD274 CD36 CD40 CD40LG CD44 CD47 CD68 CD69 CD79A CD82 CD83 CDC25A CDC42 CDH1 CDH12 CDH13 CDK1 CDK6 CDKN1A CDKN1B CDKN2B CEACAM5 CEBPA CETP CFHR1 CFHR3 CFL1 CGA CHD5 CHI3L1 CHIT1 CHTOP CHUK CIART CIITA CIMAP3 CIP2A CKAP2L CLDN23 CLDN3 CLDN4 CLOCK CLTC CLU CMC1 CNKSR1 CNTF COG2 COL18A1 COL7A1 COLQ COMMD1 COMT COPS5 CORO1A COX5A CP CPB2 CREB1 CREB3L1 CREG1 CREG2 CRHBP CRIPTO CRISPLD2 CRK CRP CRYAB CSE1L CSF1 CSF1R CSF2 CSF3 CSMD1 CSN1S1 CSNK1A1 CTCF CTDSP1 CTLA4 CTNNB1 CTSB CX3CL1 CXCL1 CXCL10 CXCL11 CXCL12 CXCL5 CXCL8 CXCL9 CXCR1 CXCR2 CXCR3 CXCR4 CYP17A1 CYP19A1 CYP1A1 CYP1B1 CYP21A2 CYP24A1 CYP2C19 CYP2E1 CYP3A4 CYRIB DAPK1 DAZL DBH DBT DCN DDB1 DDOST DDX39B DDX3X DDX6 DEFA1 DEFA3 DEFB1 DEFB4A DES DFFA DHCR7 DHDDS DHX15 DHX9 DICER1 DIRAS3 DMRTA1 DNAH8 DNAJC1 DNMT1 DNMT3A DOCK10 DOCK3 DOCK7 DOK1 DR1 DRD2 DROSHA DSP DSPP DSTYK DYSF EBAG9 EDAR EDEM3 EDN1 EDNRA EED EEF1A1 EEF1G EEF2 EFEMP1 EFNA1 EFTUD2 EGFR EIF2AK3 EIF2B3 EIF2B4 EIF3B EIF4E EIF4EBP1 ELANE ELAVL1 ELOVL1 EMX2 ENG ENO1 ENPP1 EPC2 EPCAM EPHX1 EPO EPOR EPRS1 ERBB2 ERCC2 ERCC5 ERN1 ERVW-1 ESR1 ESR2 ETS2 EVA1A EWSR1 EXTL3 EZH2 EZR F2 F5 FABP1 FABP4 FAS FASLG FBL FBN1 FCAMR FCER1G FCGR1A FCGR2A FCGR2B FCGR2C FCGR3A FCGR3B FCRL3 FEN1 FGA FGF1 FGF2 FGFR1 FGFR2 FHIT FIGLA FJX1 FKBP4 FLG FLT1 FMO2 FN1 FOS FOXA2 FOXL2 FOXP1 FOXP3 FSHB FSHR FST FTO FUS FZD7 GALNT2 GALT GAPDH GAREM2 GAS6 GATA2 GATA3 GATA6 GC GCG GCLC GDF15 GDF9 GFI1 GGCX GGPS1 GGT1 GH1 GHRH GHRL GJA1 GJB3 GJB4 GLB1 GNAS GNPTAB GNRH1 GNRHR GPX4 GRB2 GREB1 GREM1 GRHL2 GSK3B GSR GSTM1 GSTT1 GUK2 H1-2 HADHA HBG2 HDAC1 HFE HFM1 HGF HLA-A HLA-B HLA-C HLA-DPB1 HLA-DQA1 HLA-DQB1 HLA-DRB1 HLA-DRB4 HLA-G HMGA1 HMOX1 HNRNPA1 HNRNPA2B1 HNRNPC HNRNPD HNRNPF HNRNPH1 HNRNPU HOXA10 HOXA11 HOXC8 HOXD10 HP HPGD HPSE HSD17B1 HSD17B12 HSD17B7 HSF1 HSP90AB1 HSP90B1 HSPA1A HSPA5 HSPA8 HSPA9 HSPD1 HSPG2 HTRA1 ID1 ID2 ID3 ID4 IFNA2 IFNG IGF1R IGF2 IGF2BP2 IGFBP3 IGFBP4 IGFBP7 IHO1 IKBKE IL10 IL12B IL13 IL16 IL17A IL17RD IL1A IL1B IL1R1 IL1R2 IL1RAP IL1RAPL2 IL1RN IL24 IL27 IL2RB IL32 IL33R IL34 IL5 IL6 IL6R IL6ST ILF2 ILF3 ILKAP IMMT ING5 INHA INHBA INTU IPO5 IQCH IRF5 IRF6 IRS2 ITGA4 ITGA6 ITGAV ITGB1 ITGB3 ITGB3BP ITGBL1 ITPK1 JAK1 JUP KCNH1 KCNQ2 KDR KIR2DL1 KIR2DL3 KIR2DS4 KIR2DS5 KIR3DL1 KIR3DS1 KISS1 KISS1R KITLG KLF11 KLF12 KLF9 KLK3 KMT2A KRT17 KRT18 KRT19 KRT20 KRT8 KSR2 L1CAM LACTB LAMC2 LAMTOR5 LARP1 LBH LCE3D LDHA LEFTY2 LEP LEPR LGALS3 LGALS9 LGR5 LHB LHCGR LIF LIFR LIPC LMNB1 LNPK LOX LOXL4 LRPPRC LRRC59 LTA LTF LUM LY9 MAF MAP1LC3A MAP2K7 MAPK8IP1 MAS1 MATR3 MCCD1 MCFD2 MDK MDM2 MDM4 MEFV MEMO1 METAP2 METTL13 METTL3 MFGE8 MFHAS1 MIF MLH1 MLLT10 MMACHC MMADHC MMP14 MMP2 MMP24 MMP3 MMP7 MMP9 MOAP1 MOGS MORC1 MPO MRC1 MRPS27 MSH4 MSI1 MSLN MST1 MST1R MT-CO2 MTAP MTHFR MTMR14 MTOR MUC1 MUC16 MUC17 MUC4 MUL1 MYC MYH8 NAGLU NANOG NAPSA NAT1 NAT2 NBAS NBPF15 NCOA1 NCOR2 NCSTN NDUFA13 NECTIN4 NEUROD1 NF1 NFE2L2 NFE2L3 NFKB1 NFKBIA NGFR NGLY1 NIFK NLRC5 NLRP3 NOS3 NOTCH4 NPC1 NPHS2 NPM1 NPTX2 NPY NR2F2 NR3C1 NR4A1 NR5A1 NRIP1 NRP1 NRP2 NT5E NTN4 NTRK1 NUCKS1 NUCLEOLIN NUF2 NUP210 ODC1 ODF2L OGG1 OLA1 OPRM1 OR1D2 OR1G1 OTC OXTR PAEP PAK1 PAK4 PAPPA PARK7 PARP1 PAX2 PBX1 PCBP1 PCDH17 PCNA PDCD1 PDCD6 PDE10A PDE1C PDYN PF4 PGAP1 PGAP2 PGF PGM1 PGR PGRMC1 PGRMC2 PHB2 PIAS3 PIBF1 PIGB PIGG PIGK PIGP PIGQ PIGT PIGW PIGY PIM2 PITX2 PKLR PKM PLA2G2A PLA2G6 PLK1 PNO1 POLE POMC PON1 POU5F1 PPARG PPIA PPM1A PRAG1 PRDM1 PRDX2 PRDX5 PRDX6 PRKCB PRKG1 PRNP PROC PROK1 PROM1 PRPF8 PRX PSEN1 PSENEN PSMD2 PSORS1C2 PSTPIP1 PTEN PTGER4 PTGES PTGS1 PTGS2 PTH1R PTK2 PTMA PTN PTP4A3 PTPRD PTPRF QPCTL RABIF RACK1 RAF1 RAN RANBP2 RARRES2 RASSF5 RBM15 RBM43 RBMX RBP1 RCAN3 RCC1 RCC2 RD3 RELA RERE RERG RETN RFT1 RGS1 RGS13 RGS16 RGS18 RGS21 RGS4 RGS5 RGS7 RGS8 RGSL1 RHD RHEB RHEX RHOA RHOC RHOU RMDN1 RND3 RNF144B RNH1 ROCK1 ROCK2 RORC RPL10A RPL12 RPL13 RPL18 RPL3 RPL4 RPL5 RPL6 RPL7 RPL7A RPL8 RPLP0 RPLP1 RPRD2 RPS16 RPS2 RPS23 RPS27A RPS3 RPS4X RPS6KB1 RPS8 RPSA RSPO1 RUNX1 RUNX3 RXFP1 S100A13 S100A4 S100A6 S100P SACM1L SANBR SDHB SELP SEMA3C SEMA3F SEPTIN9 SERBP1 SERPINA1 SERPINA6 SERPINB2 SERPINB3 SERPINC1 SERPINF1 SFPQ SFXN1 SGMS1 SHBG SHC1 SIKE1 SIRT3 SLC11A1 SLC11A2 SLC17A5 SLC18A3 SLC25A11 SLC25A3 SLC25A5 SLC6A3 SLC6A4 SLIT2 SLPI SMAD2 SMAD3 SMAD4 SMARCAL1 SMARCC1 SMC6 SMPD3 SNAI1 SNCG SNRNP200 SNRPD2 SOCS5 SOD1 SOD2 SORBS1 SORCS1 SOX2 SP1 SPINK1 SRA1 SRC SREBF2 SRSF1 SRSF7 ST7L STAR STAT1 STAT3 STAT4 STAT6 STC1 STIL STING1 STIP1 STK4 STMN1 STOML2 STS STT3B STUB1 STX5 SULT1E1 SYNE1 SZT2 TACR1 TAF1 TAGLN TAGLN2 TCF21 TEK TERT TF TFF3 TGFB1 TGFB1I1 TGFB2 TGFB3 TGFBI TGFBR1 TGFBR3 TGIF1 TH THBS1 THOC6 THRAP3 TIMM17A TIMM50 TIMP2 TIMP4 TLN1 TLR2 TLR3 TLR4 TMOD3 TMSB4X TMTC3 TNF TNFRSF10A TNFRSF1A TNFRSF1B TNFRSF21 TNFRSF6B TNFRSF9 TNFSF11 TNFSF13B TNKS TOE1 TOMM20 TOMM70 TOPAZ1 TOR1A TOR2A TP53 TP63 TPM3 TRAF1 TRAP1 TRERF1 TRH TRIM24 TRIM59 TSC2 TSLIG3B TSLP TSPAN1 TTK TUBB TUFM TWIST1 TXN TXNIP TYK2 TYRP1 U2AF1 UCHL1 UCN UGCG UGT1A1 UGT2B28 UQCRC1 UQCRC2 USF1 USF2 USP10 USP17L2 VCAM1 VCAN VCP VDAC2 VDR VEGFA VEGFD VEZT VIM VIP VMA22 VPS54 WDPCP WFDC2 WNT4 WNT7A WT1 XDH XKR6 XRCC1 XRCC3 XRCC4 XRCC5 YTHDF2 YWHAQ YWHAZ ZBED6 ZBTB40 ZNF687
Column: medi-103-e40528-s004.xlsx-Sheet1-MIR187; medi-103-e40528-s004.xlsx-1481-MIR187

Genes (958): ABAT ABCA1 ABCB1 ABCB11 ABCB4 ABCB5 ABCC1 ABCC2 ABCC8 ABCC9 ABCG1 ABCG2 ABHD5 ABL1 ABL2 ACACA ACACB ACADSB ACAT1 ACE ACHE ACP1 ACSL1 ACSS1 ACSS2 ACTN2 ACTN3 ACVR1 ACVR1B ACVRL1 ACY1 ACY3 ADA ADA2 ADAM17 ADAM8 ADCY1 ADCY5 ADCY6 ADH1A ADH1B ADH1C ADH4 ADH7 ADI1 ADIPOQ ADK ADORA1 ADORA2A ADORA2B ADORA3 ADRA1A ADRA1B ADRA1D ADRA2A ADRA2B ADRA2C ADRB1 ADRB2 ADRB3 AFG3L2 AFM AGRN AGT AGTR1 AGTR2 AGTRAP AHR AK9 AKR1A1 AKR1B1 AKR1B10 AKR1B15 AKR1C1 AKR1C2 AKR1C3 AKR1D1 AKT1 ALDH1A1 ALDH1A2 ALDH1A3 ALDH1B1 ALDH2 ALDH3A1 ALDH3A2 ALDH3B1 ALDH3B2 ALDH5A1 ALDH7A1 ALDH8A1 ALDOA ALDOB ALDOC ALK ALOX15 ALOX5 ALOX5AP AMD1 AMHR2 AMN ANG ANK3 ANXA1 AOC1 AOC2 AOC3 AOX1 APAF1 APIP APLN APLP1 APOA2 APOC2 APOE APRT AQP1 AQP8 AR ARAF AREG ARRB1 ARRB2 ARRDC3 ARX ASCL1 ASNS ASPA ASS1 ATIC ATP1A1 ATP1A3 ATP2B4 ATP8A2 ATP8B1 AURKA AVPR1A AVPR1B AVPR2 B4GALT1 BACE1 BACE2 BAD BAX BCHE BCL2 BCL2L11 BLM BMP6 BNIP3 C1QTNF1 CA1 CA12 CA13 CA14 CA2 CA3 CA4 CA6 CA7 CA9 CABP1 CACNA1C CACNA1D CALB1 CALCA CALCOCO2 CAMK2A CAMK2D CAT CAV1 CAV2 CBFA2T3 CBR1 CBR3 CBS CCL3 CD28 CD300A CD34 CD40 CDC25A CDC25B CDC25C CDH3 CDH8 CDK1 CDK15 CDK2 CDK3 CDK4 CDK6 CDKN1A CELA1 CELA2A CELA2B CELA3A CELA3B CES1 CES2 CES3 CES5A CETN1 CETN2 CHDH CHGA CHKA CHRM1 CHRM2 CHRM3 CHRM4 CHRM5 CHRNA3 CHRNA7 CHRNB2 CHRNB4 CHUK CLN3 CMPK2 CNR1 CNR2 CNTN2 CNTNAP4 COL1A1 COL5A1 COLQ COMT COX4I1 COX5A COX5B COX6A2 COX6B1 COX6C COX7A1 COX7B COX7C COX8A CREB1 CRH CRHR1 CRHR2 CRLF1 CRP CRYM CRYZ CSF2 CTRC CTSH CUBN CX3CR1 CXCR1 CXCR2 CXCR3 CXCR4 CYGB CYP11A1 CYP17A1 CYP19A1 CYP1A1 CYP1A2 CYP1B1 CYP24A1 CYP27A1 CYP27B1 CYP2B6 CYP2C19 CYP2E1 CYP2R1 CYP3A4 CYP51A1 DAB2IP DARS1 DCK DDC DECR2 DGKA DGKI DGUOK DHFR DHFR2 DHRS2 DHRS3 DHRS4 DHRS9 DLG4 DLL1 DLX5 DMGDH DMTN DNAJA3 DNM3 DNMT1 DNMT3A DNMT3B DPYD DPYS DRD1 DRD2 DRD3 DRD4 DRD5 DTNBP1 DTYMK DUT DYRK1A EDN1 EDN2 EGFR EIF2AK1 ELANE ELOVL4 ENOPH1 ENPP6 EOMES EPM2A ESR1 ESR2 ESRRG F10 F12 F2 F2RL1 FAAH FABP3 FABP6 FADD FADS1 FADS2 FAS FBLN1 FBP1 FCER2 FDFT1 FECH FEZF2 FGF1 FGF10 FGF23 FGFR1 FGFR2 FLNA FLOT1 FNTA FOLR1 FOLR2 FOS FOXA1 FOXP3 FSCN1 FUT7 GAA GABRA1 GABRA2 GABRA3 GABRA4 GABRA5 GABRA6 GABRB1 GABRB2 GABRB3 GABRD GABRE GABRG1 GABRG2 GABRG3 GABRP GABRQ GAL3ST1 GAMT GAS6 GATA3 GATM GBA1 GBA2 GC GDPGP1 GET3 GFER GFI1 GHRL GJA5 GNB5 GNMT GOT1 GPBAR1 GPER1 GPI GPLD1 GPR101 GPRC5A GPX7 GRIN1 GRIN2A GRK2 GRK3 GRM7 GSK3A GUCY1B1 HAP1 HCAR2 HCN2 HCN4 HDAC2 HDAC9 HIF1A HINT1 HMBS HMGCR HMOX1 HOXA5 HPRT1 HRH1 HRH2 HRH3 HRH4 HSD11B1 HSD11B1L HSD11B2 HSD17B1 HSD17B2 HSD17B7 HSP90AA1 HSP90AB1 HTR1A HTR1B HTR1D HTR1E HTR1F HTR2A HTR2B HTR2C HTR3A HTR3B HTR3C HTR3D HTR3E HTR4 HTR6 HTR7 HYAL2 IFNG IGF1 IGF1R IKBKB IL10 IL13 IL17A IL17RA IL18R1 IL1B IL2 IL4 IL6 IMPA1 INS INSR IRX5 ITFG2 ITGAL ITGAV ITGB2 ITGB3 IYD JUP KANK2 KCNA1 KCNA10 KCNA2 KCNA3 KCNA4 KCNA5 KCNA6 KCNA7 KCNB1 KCNB2 KCNC1 KCNC2 KCNC3 KCND1 KCND2 KCND3 KCNE2 KCNE5 KCNH2 KCNIP2 KCNJ1 KCNJ10 KCNJ11 KCNJ8 KCNK4 KCNMA1 KCNQ1 KDM3A KDM4A KDM4B KDM4C KDM4D KDM4E KIF14 KL KLF5 KLHL3 LANCL2 LDLR LEF1 LEP LGALS3 LGALS9 LGALS9B LGALS9C LHCGR LHX6 LILRB1 LRAT LRP8 LRRC4B LRRK2 LTF LTK MAGI2 MAOA MAOB MAP2 MAP4 MAPK8IP2 MAPT MAS1 MAT1A MAT2A MBNL1 MBNL2 MBNL3 MC4R MCCC1 MCCC2 MCL1 MECR MED1 MGMT MIP MLYCD MMAA MMAB MMACHC MMP1 MMP10 MMP12 MMP13 MMP2 MMP20 MMP27 MMP3 MMP9 MMUT MPO MRI1 MSTN MT-CO1 MT-CO2 MT-CO3 MTAP MTHFR MTNR1B MTR MTRR MTTP MYD88 MZB1 NACA NAE1 NAPEPLD NAV2 NCOA3 NCOR1 NEDD4 NEFH NEFL NF2 NFIB NFKB1 NGFR NHERF1 NKX2-1 NKX3-1 NLGN1 NMI NMUR2 NOS1 NOS2 NOTCH1 NOX1 NOX4 NPPA NR0B1 NR1D1 NR1H2 NR1H3 NR1H4 NR1I2 NR1I3 NR3C1 NR3C2 NRG1 NRXN1 NRXN2 NRXN3 NT5C2 NT5M OCLN ODC1 OGDH OPN4 OPN5 OPRK1 OPRL1 ORMDL1 ORMDL2 OSBPL8 OXER1 OXT OXTR P2RX2 P2RX3 P2RY1 P4HA1 P4HA2 P4HA3 P4HB PAICS PALM PARP10 PAWR PAX2 PAX7 PAXBP1 PC PCCA PCCB PCSK7 PCYT1A PCYT1B PDE10A PDE11A PDE1B PDE2A PDE3A PDE3B PDE4A PDE4B PDE4D PDE5A PDE8B PDE9A PDGFA PDGFB PDXK PDXP PECR PFKL PGR PHB1 PHKG2 PHOSPHO1 PID1 PIK3AP1 PIM1 PINK1 PKP2 PKP3 PLA2G1B PLA2G2D PLA2G2E PLA2G2F PLA2G5 PLD1 PLD2 PLD3 PLD4 PML PNP PNPLA2 PNPO PODXL POLA1 POLB POLE POLE2 POLE3 POLE4 POR POU1F1 PPARA PPARD PPARG PPM1A PPM1B PPM1N PPP1R1B PPP2CA PPP2CB PPP2R1A PREP PRKAA1 PRKAA2 PRKAB1 PRKAB2 PRKCA PRKCB PRKCD PRKCG PRKCH PRKCQ PRKN PRPS1 PRSS1 PRSS12 PRSS2 PRSS3 PSAT1 PTAFR PTGER1 PTGER2 PTGER3 PTGER4 PTGFR PTGS1 PTGS2 PTK2B PTPN1 PTPN11 PTPN2 PTPN5 PTPN6 PTPN7 PTPRD PTPRF PTPRR PTPRS PYGB PYGL PYGM RAB3A RAB3B RAB7A RAB8B RAD51 RAP1GAP RAPGEF2 RARA RARB RARG RARRES1 RBP1 RBP3 RDH10 RDH11 RDH12 RDH13 RDH14 RDH5 RDH8 REN REST RET RETSAT RFK RGS2 RHO RIPK1 RIPK2 RLBP1 RNASE1 RNASE2 RNASE4 RNASE8 RPS6KA1 RPS6KA3 RPS6KA4 RPS6KA5 RPS6KB1 RRM1 RRM2 RRM2B RS1 RSAD2 RXFP4 RXRA RXRB RXRG RYR3 S100A8 S100A9 S100G SAXO1 SCGB1A1 SCN10A SCN11A SCN1A SCN1B SCN2A SCN2B SCN3A SCN3B SCN4A SCN4B SCN5A SCN7A SCN8A SCN9A SCNN1A SCNN1B SCNN1D SCNN1G SCT SEC14L2 SEC14L3 SEC14L4 SEC14L6 SERPINB3 SERPINE1 SERPINE2 SERPINF2 SGK1 SHANK1 SHANK3 SHBG SHH SHMT1 SIRT1 SIRT2 SIX3 SLC17A7 SLC22A1 SLC22A6 SLC25A4 SLC2A1 SLC44A4 SLC5A1 SLC5A10 SLC5A11 SLC5A2 SLC5A3 SLC5A4 SLC5A7 SLC5A9 SLC6A14 SLC6A2 SLC6A3 SLC6A4 SLC6A5 SLC6A7 SLC6A9 SLC7A11 SLC8A1 SLCO1B1 SLCO1B3 SLCO2B1 SMO SNAI1 SNAI2 SNTG2 SNW1 SNX3 SOAT1 SOAT2 SOCS1 SORCS3 SOX15 SOX9 SPARC SPIDR SQLE SRC SRD5A1 SRD5A2 SREBF1 SREBF2 SRI SRPK2 SSTR1 SSTR2 SSTR3 SSTR4 STUB1 STX1A STX3 SULF1 SULF2 SYK TAC1 TAC4 TACR2 TBPL1 TBR1 TBX21 TBXAS1 TCF3 TCN1 TDP1 TFAP2C TGFB1 TGFB2 THRA THRB TICAM2 TIGAR TKT TLR3 TLR7 TLR8 TLR9 TNF TNFSF11 TNK2 TNNC1 TOP2A TOP2B TOX3 TP53 TPI1 TPM1 TPMT TPO TRDMT1 TRIM24 TRPA1 TRPM8 TRPV1 TRPV3 TSPO TTPA TUBA4A TUBB1 TUBB8 TYMP TYMS TYR UBR5 UCHL1 UCN2 UGCG UGT8 UNC93B1 UROS UTS2 UTS2R VCAM1 VCP VDR VLDLR WDR77 WNK4 WNT4 WNT5A XDH ZNF219 ZNF536 ZP3 ZPR1
Column: medi-103-e40528-s005.xlsx-Sheet1-gene

Paper: PMC11630926
